Paper: PMC12814985
Source: Rummagene, which extracts columns of genes from supplementary tables. Genes are given as human symbols even where the study used another organism, and not in the table's order.

Column: 20251222_supplementary_astwas-alt-txt_bbaf725.docx-1-Gene
Genes (62): RNF41 CYP21A2 NEU1 HLA-DPA1 COL11A2 HLA-B HLA-C HLA-DPB1 CSNK2B HLA-DRB1 ALDH2 TAP2 MSH5 PHF1 RAB5B ERP29 HLA-DQA1 BRD2 ATF6B HLA-DRA NRM MRPS18B C4A PBX2 HMGN4 MICA PHTF1 ATAT1 HLA-DMA TAPBP NFKBIL1 PRRC2A GPANK1 PGBD1 CLIC1 TUBB SKIC2 DDR1 DXO NELFE NOTCH4 RNF5 WHR1 TRIM38 HFE DDAH2 ABT1 C4B ZNF322 PSMB9 BTN3A1 RGL2 ZSCAN16 HLA-DRB5 SLC39A7 H2AC6 LST1 PTPN11 HLA-DQB1 MAPKAPK5 BTN3A3 TCF19

Column: 20251222_supplementary_astwas-alt-txt_bbaf725.docx-1-MalaCards
Genes (28): INPP5F ZKSCAN4 MOG PA2G4 RPS26 HLA-A NABP2 VPS29 PHETA1 GABBR1 OLFML3 PPP1R11 GBP5 BTN2A2 CNIH1 SNX5 NSL1 ZSCAN9 RXRB BTN2A1 H2BC4 PRRT1 HLA-DQB2 HFE VPS52 BAK1 HECTD4 BRAP

Column: 20251222_supplementary_astwas-alt-txt_bbaf725.docx-2-Gene
Genes (50): LST1 PBX2 CLIC1 PRRC2A HLA-B HLA-DQA1 TAP2 NFKBIL1 HLA-DRB5 NUP98 BRD2 TAPBP NEU1 NELFE PRDX6 TUBB HLA-DPB1 PRRT1 ATF6B RSBN1 HLA-DRA SLC39A7 HLA-DRB1 CYP21A2 WHR1 GBP5 PWP1 HLA-C RNF5 GPANK1 DDR1 PSMB9 SYNGAP1 PHTF1 DXO RGL2 C4A SKIC2 HLA-DQB2 C4B HLA-DQB1 TCF19 DDAH2 HLA-DMA HLA-DPA1 CSNK2B MSH5 NOTCH4 MICA PHF1
